Source: Rummagene, which extracts columns of genes from supplementary tables. Genes are given as human symbols even where the study used another organism, and not in the table's order.

Genes (22): MMP25, MMP8, MMP20, MMP10, MMP2, MMP7, MMP19, MMP11, MMP12, MMP16, MMP3, MMP13, MMP14, MMP24, MMP28, MMP9, MMP17, MMP15, MMP1, MMP27, MMP26, MMP21
Column: pone.0151815.s003.docx-0-Unnamed_10
Caption: MMP9 was the only MMP that could be confirmed to be associated with survival (**S3 Table**)  Survival analysis of MMPs in the GSE16011 and Rembrandt datasets.(DOCX)  Click here for additional data file

Genes (25): MMP15, MMP7, MMP12, MMP8, MMP25, MMP10, MMP21, MMP20, MMP11, MMP27, MMP2, MMP24, ID1, MMP9, MID1, MMP23B, MMP1, MMP14, MMP28, MMP19, MMP26, MMP13, MMP17, MMP16, MMP3
Column: pone.0151815.s005.xlsx-Sheet1-Supplementary_Table_S5_MMPs_expression_value_of_the_CGGA_dataset_in_our_research
Caption: cox regression analysis (S4 Table). The CGGA and Rembrandt datasets have been uploaded as **S5**  MMPs expression value of the CGGA dataset in our research.(XLSX)  Click here for additional data file

Paper: PMC4811585
